Gene lists read by software from the paper's tables and supplementary files (Rummagene). Names were converted to human gene symbols, whatever the organism studied; row order is not kept.

Genes (508): ABHD13 ABL1 ABL2 ABTB3 ACACB ACKR2 ACKR5 ACO1 ACP2 ACTR1B ACVR1B ACVR2B ADAM7 ADAMTS16 ADAMTSL1 ADHFE1 ADIPOR2 AFF4 AGO1 AHRR AMBRA1 AMIGO3 APCDD1L ARFIP2 ARID4B ARL11 ARPP21 ARRDC3 ASH1L ASPRV1 ATAD2B ATF6 ATF6B ATP2B2 ATP8B1 ATXN1 AUNIP BCKDK BCL2L2-PABPN1 BDH2 BNC2 BRK1 BRWD3 C1QTNF7 C6orf132 C7orf25 C9orf40 CACTIN CAP1 CBLN4 CBX8 CC2D1B CCDC47 CCND2 CD9 CDC25A CDK16 CECR2 CELSR1 CENPO CEP57L1 CFAP263 CHEK1 CHRNA7 CISD3 CLCN4 CLEC2D CNIH3 CNKSR2 CNPY4 COBLL1 COLGALT1 COX19 CR1 CRKL CSNK2B CSRNP2 CTAGE1 CTNND1 CWH43 CYB561D1 CYP1B1 DBI DBN1 DBNDD2 DCAF7 DCBLD2 DCX DDHD1 DDI1 DES DHX29 DLG2 DNAAF10 DNAJB1 DNAJB12 DNAJB2 DNAL4 DNMT3A DPT DSTYK DUSP16 DYRK1A DZIP1L EBAG9 ECHDC3 ELK1 EPB41L1 ESYT1 ETS1 EXT2 FAM131B FAM228A FASTKD1 FBLN1 FBXO30 FERRY3 FHL2 FNIP1 FOXF2 FREM2 FRMD4A FUNDC2 FXR2 FZD5 GALNT2 GATAD2B GCC1 GDF11 GDI1 GLP1R GOLGA6A GOLGA6B GOLGA6C GOLGA6D GOLGA6L10 GOLGA6L4 GOLGA6L9 GOLGA8A GOLGA8B GOLGA8H GOLGA8J GOLGA8K GOLGA8N GOLGA8O GOLGA8R GPIHBP1 GPKOW GPR107 GPR26 GPR55 GPR68 GPRASP3 GPX4 GREM2 GRIA2 GRIK4 GRM6 GSE1 GSG1 GSK3B HAPSTR1 HAS3 HAUS2 HDDC3 HECTD1 HES7 HIVEP2 HMGXB3 HMX2 HNF4G HNRNPUL2 HOXA11 HOXB13 HOXB5 HOXD13 HPN HSPBP1 IBTK IGF2BP1 IKZF2 IL22RA1 IPPK ISL1 ITGAL ITPRIPL2 JAG2 KCNIP1 KCNJ2 KCTD20 KDM3B KDM4A KIF21A KIF3A KIRREL3 KLC4 KMT2A KMT2B KPNA6 KRABD4 KRT73 L3MBTL1 L3MBTL4 LAMC2 LAMP2 LARP1B LCLAT1 LDLRAD4 LETMD1 LGMN LHFPL4 LHX1 LIMD2 LIMK1 LIN7A LPAR4 LPP LRRC20 LRRC73 LRRTM3 MAGEB4 MAP1B MAPRE2 MDM4 MED13L MED8 MEF2C MEGF11 METTL15 MGAT5 MID1IP1 MIS18A MKNK2 MLLT6 MLXIP MMP16 MMP19 MSL1 MSTO1 MTSS2 N4BP3 NAGA NAV1 NCAPG2 NDN NEDD8 NICN1 NLRC5 NOS1 NOVA2 NR6A1 NRN1 NRSN1 NRXN2 NSF NSUN5 NUB1 NUDT4 NUFIP2 OGFOD3 OPA3 ORC4 OTUD6A OTUD7B OTX1 OXTR PABIR2 PABPN1 PACSIN1 PATE2 PCSK5 PDCD1 PDCD4 PDE2A PDE7A PDE8A PDXK PENK PEX26 PEX5 PHF19 PHF5A PIGM PIN1 PIP4K2C PITPNC1 PLCH2 PLCXD3 PLEK PLEKHF2 POU2F1 PPARA PPARGC1B PPP1R2 PPP1R8 PRCD PRCP PRDM4 PRKCA PRKCB PROCA1 PROX1 PRR12 PRRT2 PTBP2 PTGFRN PTPN1 PTPN11 PTPRT RAB11A RAB27A RAB37 RAB3C RAB3D RAB43 RAB6B RAD54L2 RALGAPA2 RAP1GAP2 RASGRF2 RASSF2 RBMS2 RELT RGS22 RHNO1 RIMKLB RLF RMND5A RNF121 RNF123 RNF145 RNF41 RNMT RNPEP RPH3AL RPL10 RSU1 RXRA RYBP SALL4 SAMD4A SCD SCNN1A SCRN1 SEC14L2 SEC61A1 SEMA3A SENP2 SET SEZ6 SH2D1A SHE SHISA6 SLC16A2 SLC16A7 SLC22A23 SLC30A5 SLC35F6 SLC37A3 SLC37A4 SLC38A7 SLC39A9 SMAP2 SMARCA1 SMARCD1 SMCR8 SMOC1 SNX1 SNX24 SOCS6 SOCS7 SOS1 SP1 SPEN SPRTN SRGAP3 SRR STAG2 STK35 STMN4 STOML3 SYNRG SYT7 TAF8 TARDBP TBC1D16 TBC1D24 TBX4 TCF20 TCF21 TCF7 TDRD9 TFCP2L1 TFDP2 THEM4 TIMM17A TMBIM6 TMEM108 TMEM132B TMEM178B TMEM212 TMEM92 TMX3 TNPO1 TNRC6B TOMM34 TP53RK TPT1 TRAFD1 TRAPPC6A TRIM25 TRIM5 TRIM71 TSC22D2 TSPAN12 TSPAN5 TTC14 TTC28 TUB TUBAL3 TUSC2 U2SURP UBE2H UBE2W UBIAD1 UBN2 UBQLN1 UBQLN2 UBQLN4 UBTD2 UFM1 UGGT1 UGT8 ULK2 UNC13C USP27X USP31 USP48 USP49 VASH1 VHL VMA12 WBP11 WIPF2 WWC3 XKR6 XKR7 XPO7 YAF2 YTHDF2 ZBTB42 ZBTB46 ZBTB6 ZCCHC2 ZFP90 ZFYVE9 ZHX2 ZNF106 ZNF135 ZNF14 ZNF146 ZNF181 ZNF189 ZNF195 ZNF208 ZNF221 ZNF229 ZNF257 ZNF268 ZNF302 ZNF350 ZNF362 ZNF367 ZNF37A ZNF384 ZNF426 ZNF439 ZNF440 ZNF514 ZNF516 ZNF544 ZNF559 ZNF562 ZNF563 ZNF565 ZNF577 ZNF584 ZNF586 ZNF594 ZNF597 ZNF615 ZNF629 ZNF646 ZNF700 ZNF705A ZNF705D ZNF732 ZNF740 ZNF75A ZNF763 ZNF773 ZNF780A ZNF780B ZNF80 ZNF844 ZNF862 ZSCAN16 ZWINT
Column: 13195_2023_1366_MOESM2_ESM.xlsx-M3-Unnamed_2
Caption: hub miRNAs identified in the M1, M2, and M3 modules were listed in the **Supplementary Additional file**  Additional file 2

Genes (889): ABL2 ACKR3 ACO1 ACOT7 ACVR2A ADD3 ADI1 ADNP ADNP2 ADRB1 AFF3 AGFG1 AGPAT5 AHR AKAP11 AKIRIN1 ALG10B ALX4 AMER2 AMMECR1 AMPD2 ANKFY1 ANKRD44 ANP32E APBB2 APC APH1B ARAP2 ARC ARFGEF2 ARFIP1 ARHGAP24 ARHGEF18 ARHGEF38 ARID5B ARL13B ARL4A ARMC1 ARMC9 ARX ASNSD1 ASPN ASXL1 ASXL3 ATAD2 ATAD2B ATF6 ATF7IP ATG10 ATG7 ATL3 ATM ATP2A2 ATP6V0A2 ATP6V1A ATP6V1B2 ATP6V1C2 ATP7A ATP8A1 ATP8A2 ATXN1 ATXN7 ATXN7L1 AXL B3GNT5 BACE1 BAG4 BAHD1 BAZ1B BBX BCAP29 BCLAF1 BEND3 BEND4 BEND6 BLTP3A BMAL1 BMAL2 BMP3 BNC2 BRD3 BRD4 BRMS1L BRWD1 BTBD1 BTBD7 BTF3L4 C11orf71 C17orf58 C18orf21 C18orf54 C1orf21 C21orf91 C6orf120 CABP5 CACNA1E CACNA1I CACNA2D1 CALCR CAMSAP2 CARD6 CBL CBX1 CCDC6 CCDC80 CCDC85C CCDC88A CCND2 CCNE2 CCNJ CCNT2 CD2BP2 CD36 CD47 CDC14A CDC25A CDC25B CDC42 CDC42EP3 CDC73 CDK13 CDK17 CDK6 CDK8 CDON CEACAM7 CEP15 CEP43 CERS6 CFL2 CHD2 CHD7 CHD9 CHL1 CHORDC1 CHP1 CHRDL1 CHURC1 CIMIP6 CISD1 CKAP2 CLASP2 CLIP2 CLOCK CNR1 CNST CNTN1 COA1 COPS8 COX20 CRACD CREBRF CRIM1 CRIP2 CRLF3 CRMP1 CSNK1G3 CST9 CTNND2 CTSV CUL3 CWH43 CXADR CYP26B1 CYP4F3 DAP3 DAPK1 DCAF10 DCP2 DCUN1D3 DCUN1D5 DDX46 DEK DEPDC5 DHX40 DICER1 DIP2B DIS3 DLC1 DMP1 DMWD DNAJC13 DNAJC27 DNAL1 DNTTIP2 DOCK4 DOLPP1 DPP6 DR1 DSTYK DUSP3 DUSP7 DYRK1A E2F3 EDEM1 EDNRA EEIG2 EFR3A EGFL6 EGR2 EID1 EIF1AX EIF4ENIF1 ELAVL2 ELK3 ELL2 ELMOD1 ELMOD2 ENOPH1 ENPP5 EPGN EPHA2 EPHA5 EPHA7 EPM2AIP1 EPN1 ERC2 ERG ETFDH ETNK1 ETV1 EVI5L EXOC5 F5 FAM168A FAM168B FAM199X FAM20B FAM220A FAM8A1 FAM91A1 FAXC FBP1 FBRS FBXL2 FBXL20 FBXW2 FGF13 FGF7 FGL2 FHIP1A FHIP2A FHL5 FKBP5 FLVCR1 FLVCR2 FNBP1L FNDC3B FNIP2 FOXA1 FOXA2 FOXC1 FOXD1 FOXJ1 FOXJ3 FOXN3 FOXP1 FRMD6 FURIN FXN FZD1 FZD3 G3BP2 GAB1 GARRE1 GATA3 GATA6 GCNT2 GDAP1 GFOD1 GIGYF1 GJC1 GLCCI1 GLRX GLS GMCL1 GNA13 GNAI1 GNG2 GNG7 GNL1 GOLGA7B GPC2 GPHA2 GPHN GPM6B GPR12 GPR137C GPR6 GPR85 GPRC5C GRB2 GRHL1 GRIN2D GRPEL2 GSG1 GULP1 H2AZ1 HAPLN1 HAUS6 HCAR2 HCAR3 HCFC2 HCN1 HDAC4 HECTD1 HGF HIC2 HIPK1 HIPK3 HIVEP3 HMG20A HMGCS1 HNRNPF HNRNPR HOXA10 HOXB5 HOXC13 HPDL HS2ST1 HTR2C HYCC2 ICA1L IFFO2 IFNAR1 IFT52 IGDCC4 IGF1R IGF2 IKZF2 IL17A INSIG2 INSM2 IPCEF1 IPO5 IPO7 IQCJ-SCHIP1 IRAG2 IRF2BP2 IRF2BPL IRS2 ITCH ITGA6 ITPRIPL2 JAG1 KALRN KAT6B KATNA1 KATNAL1 KCNE3 KCNJ2 KCNMB4 KCNS3 KCNV1 KCTD12 KCTD20 KDM2B KDM3A KEAP1 KHDRBS2 KHDRBS3 KIAA0408 KIAA1217 KIF13A KIF15 KIF17 KIF1C KIF3A KLF12 KLF6 KLF7 KLF9 KLHDC10 KLHL5 KMT2A KMT2E KPNA3 KPNA4 LAMTOR3 LCOR LDLRAD4 LENG8 LGALS8 LHX1 LHX6 LIMCH1 LMBR1 LMO3 LMTK2 LPAR3 LPGAT1 LPP LRRC57 LRRC8A LRRC8B LSAMP LYPLA1 LYSMD3 MACF1 MAGED4 MAGED4B MAGI2 MAN1A2 MAOA MAP1B MAP2K4 MAP2K7 MAP3K2 MAP3K9 MAP7D1 MAPK6 MAPK8 MARCHF6 MARCHF7 MARK1 MATR3 MBD1 MBNL1 MBNL3 MBTD1 MBTPS2 MCOLN3 MDFIC MED13L MED23 METTL21C MFAP3L MFN1 MIA2 MIB1 MIER1 MIER3 MMP16 MMP24 MN1 MNX1 MOBP MSANTD4 MSR1 MSTN MTARC2 MTCH1 MTCL3 MTF2 MYBL1 MYH10 MYRIP MYT1L NAA50 NABP1 NAMPT NAP1L1 NCAM1 NCF2 NCKAP5 NCOA2 NCOA7 NDFIP1 NDFIP2 NDNF NDUFB3 NEBL NECAB1 NEK4 NEK6 NEK7 NFASC NFIA NFYB NIPAL3 NME1 NOVA1 NPAS3 NPC1 NPHP3 NR2C2 NR3C1 NR4A1 NRBF2 NRCAM NRIP3 NRP1 NRSN1 NRXN1 NSG2 NUCKS1 NUDCD1 NUFIP2 NUP98 NXPH1 NXPH2 OGT OLFM1 OPRM1 ORC2 OSBPL11 OSBPL1A OSBPL6 OTUD6B OXSR1 P2RY1 PAFAH1B1 PALM2AKAP2 PAPOLG PAPPA PAQR9 PAX6 PCDH8 PCDHB6 PCGF5 PCMTD2 PCSK6 PDCD4 PDE3A PDGFA PDS5B PEAK1 PEG3 PEX10 PEX5 PFKM PGRMC2 PHIP PHLPP1 PHLPP2 PHTF2 PHYHIPL PIGA PIGW PIK3AP1 PITPNB PITPNM3 PITX2 PKP2 PLAG1 PLAGL2 PLCL1 PLEK PLEKHA8 PLXDC1 PLXNA4 PLXNC1 POU2AF2 POU3F2 PPIH PPIL4 PPM1E PPM1L PPP1R15B PPP2CA PPP2R2A PPP3R1 PPP4R2 PPRC1 PPT2 PRDM10 PRDM6 PRELID2 PRKACB PRKAR1A PRKCE PRKD1 PROSER2 PRPS2 PSEN1 PTBP2 PTCH1 PTEN PTP4A1 PTPN4 PTPRD PTPRG QKI QSER1 RAB10 RAB11B RAB1A RAB22A RAB30 RAB38 RAB5A RAB6C RAB9B RALGPS1 RALGPS2 RANBP3 RANBP3L RANBP6 RANBP9 RAP2A RAP2C RARB RASSF8 RBAK RBM20 RBM24 RBM33 RBM47 RBM7 RBMS1 RBPJ RCOR3 REEP3 RFTN2 RFX1 RFX7 RHEB RHOBTB1 RHPN2 RIMS1 RNF145 RNF185 RNF213 RNF38 RNFT1 RORA RPH3AL RRP15 RTN4RL1 RUFY2 RUNX1 RWDD4 RYBP SAMD8 SAR1A SAXO6 SBNO1 SCD5 SCHIP1 SCN7A SCN9A SCOC SDC2 SDR39U1 SEC24A SEMA3E SEMA5A SEMA6A SEPTIN3 SEPTIN7 SEPTIN8 SERINC3 SF3B1 SFPQ SGK1 SH3RF1 SHE SHISA6 SHPRH SI SIAH1 SIDT2 SIK1 SIPA1L2 SIRT1 SIRT5 SLAIN2 SLC14A1 SLC16A7 SLC17A6 SLC18A2 SLC20A1 SLC22A15 SLC23A2 SLC25A21 SLC25A3 SLC25A40 SLC25A46 SLC26A2 SLC28A3 SLC2A12 SLC2A14 SLC35D1 SLC38A2 SLC38A9 SLC39A14 SLC44A3 SLC4A1AP SLC5A3 SLC6A6 SLC6A9 SLC7A2 SLFN5 SMAD5 SMC5 SNTB2 SNX13 SNX18 SNX4 SOBP SOCS5 SON SORBS2 SORL1 SOX11 SOX17 SP3 SP4 SPAG9 SPATA16 SPATS2 SPOPL SPRY4 SPRYD3 SRC SRCAP SREK1 SREK1IP1 SRM SRSF10 SRSF6 SSTR2 ST3GAL3 ST3GAL5 ST6GALNAC3 STAG2 STAT4 STAT5A STAT5B STK38L STK4 STRBP STRN STX16 STX2 STXBP1 STXBP5 SUB1 SUGT1 SULT1C2 SUPT6H SWAP70 SYNCRIP SYNPO2 SYT16 TAB2 TADA1 TAF12 TATDN3 TCERG1 TCF12 TCF4 TEAD1 TENM3 TET1 TET3 TFAP2C TFCP2L1 TFEC TGFB2 TGIF2 THAP5 THEM4 THRB THSD7A TIAM1 TIAM2 TIMELESS TLCD4 TLL2 TM2D3 TMED9 TMEM126B TMEM130 TMEM135 TMEM170B TMEM220 TMEM237 TMEM33 TMEM39A TMOD2 TNFAIP3 TNKS2 TNPO1 TNRC6B TNS1 TNS3 TOB1 TP53INP1 TRAF3IP2 TRAM2 TRAPPC8 TRHDE TRIM23 TRNAU1AP TSC1 TSGA10 TSHZ3 TTLL7 TTPAL TTR TUBGCP5 TXNDC17 TXNRD3 UACA UBASH3B UBE3A UBFD1 UBN2 UBQLN1 UBQLN2 UBR3 UGGT1 UGT1A1 UGT1A10 UGT1A3 UGT1A4 UGT1A5 UGT1A6 UGT1A7 UGT1A8 UGT1A9 UGT2A3 UNC5C URGCP USP22 USP27X USP53 VCAN VGLL3 VSIG10 VSIG8 WDFY3 WDR26 WDR36 WDR48 WLS WNK1 WNT9B WTAP WWTR1 YAP1 YIPF4 YPEL5 YTHDF2 YWHAG YY1 ZBTB11 ZBTB18 ZBTB20 ZBTB34 ZBTB41 ZC3H12C ZCCHC24 ZCCHC3 ZEB1 ZFAT ZFR ZIC4 ZKSCAN8 ZMPSTE24 ZNF134 ZNF138 ZNF185 ZNF197 ZNF208 ZNF254 ZNF281 ZNF326 ZNF367 ZNF396 ZNF420 ZNF43 ZNF430 ZNF431 ZNF440 ZNF493 ZNF516 ZNF519 ZNF557 ZNF572 ZNF618 ZNF644 ZNF652 ZNF660 ZNF675 ZNF676 ZNF704 ZNF708 ZNF728 ZNF763 ZNF770 ZNF85 ZNF90 ZNF91 ZNF92 ZNF99 ZNHIT3 ZNRF3
Column: 13195_2023_1366_MOESM2_ESM.xlsx-M3-Unnamed_3
Caption: hub miRNAs identified in the M1, M2, and M3 modules were listed in the **Supplementary Additional file**  Additional file 2

Genes (767): A1CF ABCG1 ACCS ACOT13 ACTN4 ACVR1B ACVRL1 ADAM22 ADAMDEC1 ADAMTS10 ADAMTS17 ADORA2B AFF4 AGFG1 AGFG2 AGO4 AGPAT3 AGPS AIDA AJAP1 AKAP5 AKTIP ALDH1A2 AMMECR1 ANAPC15 ANGPT4 ANGPTL2 ANKH ANKIB1 ANKRD13B ANKRD28 ANKRD52 ANKS1B ANXA11 AOC3 AP1S2 APPBP2 ARF4 ARHGAP42 ARHGDIA ARHGEF37 ARHGEF4 ARHGEF7 ARID1A ARL17A ARMCX3 ARSA ASPH ATAD2B ATE1 ATOSA ATP1B1 ATP2B2 ATP2B4 ATP9B ATXN1 AZIN1 B4GALNT1 B4GALT1 B4GALT5 BAG3 BAK1 BBC3 BBS9 BCL11B BCL2L11 BCL2L13 BEAN1 BEND4 BLTP2 BMERB1 BMF BMP8B BRCA1 BRPF1 BRWD1 BRWD3 BSN C11orf87 C15orf61 C19orf73 C1QTNF2 C1QTNF6 C1RL C1orf21 C3orf70 C6orf120 C8orf58 CA7 CABP5 CACNB4 CALN1 CAMK4 CASP2 CAST CASZ1 CBFB CBL CBX5 CBX6 CCDC126 CCDC152 CCDC33 CCND1 CCNT1 CD3E CD4 CD47 CD68 CDADC1 CDC37L1 CDC42BPA CDCA5 CDH2 CDK6 CDK8 CDKN1B CDON CDS2 CERS1 CFAP90 CHAD CHD7 CHMP7 CHRNA1 CHRNA4 CHST15 CHSY1 CIC CLDN11 CLDN2 CLN8 CLSPN CLVS2 CMIP CMTM4 CMTR1 CNOT7 COIL COMMD10 COPS7A CORO2B COX20 CPEB3 CPLX2 CPNE8 CREBZF CRISPLD1 CRKL CSTF2 CTCF CTDSPL2 CTTN CUTC CUX2 CYB561D1 CYP1A2 CYP20A1 CYTL1 DAND5 DCAF12 DCAF7 DCUN1D1 DCUN1D4 DDIT4 DDR1 DGKH DIAPH1 DICER1 DIS3 DISC1 DLG2 DMRT3 DNAJB6 DNAJC16 DOK4 DOLPP1 DPP8 DPY19L3 DTD1 DUSP7 DYNC1LI2 DYRK1A EDN2 EI24 EIF3J EIF4E3 EIF5A2 ELK4 ELL2 ELOVL2 EML6 EMX2 EPB41L1 EPHB2 ERBB4 ERC1 ESR1 ETS1 ETS2 ETV3 EVC EYA3 FAM117B FAM168A FAM53C FARP2 FAT2 FBN2 FBXO28 FER FGF14 FKTN FMR1 FNDC3A FNIP2 FOS FOXK1 FOXN2 FOXS1 FRY FUT2 FUT5 FZD10 FZD5 G2E3 G6PC1 GAB1 GABRA1 GALNT18 GARRE1 GAS7 GBX2 GDF11 GFOD2 GFUS GGCX GJA1 GJA3 GLG1 GLIS1 GNAI3 GOLGA1 GOLGA7B GORASP2 GPBP1 GPC1 GPD2 GPM6A GPR137 GPRC5A GRB10 GRIK2 GRIK3 GRIK4 GRM1 GRPEL1 GTF2B GTF2E1 GZF1 HAPSTR1 HARS2 HEATR5A HECTD2 HIF3A HINT3 HIPK1 HMBOX1 HMX1 HNRNPA0 HNRNPH3 HOMER1 HPCAL4 HSPA12A HTT IDI1 IFITM2 IGF2BP2 INO80D INSIG2 IPO9 IQCE IRAK4 IRF2 IRF2BP2 IRX5 ITGB1 ITGB3 ITPRIP JAKMIP2 JDP2 KATNAL1 KBTBD8 KCNJ10 KCNK13 KCNK2 KCNQ3 KCNQ4 KDR KHDRBS2 KIF13B KIF16B KIF1C KIT KLF7 KLHL18 KLHL27 KLHL3 KMT2A KPNA1 KPNA2 KPNA6 KRT71 KRT75 KRT80 KRT84 KSR1 LAMP5 LARS2 LDLRAD2 LDOC1 LHFPL2 LIFR LIG3 LIMD1 LMOD1 LPAR1 LPCAT3 LRFN2 LRPAP1 LRRN2 LSM5 MAB21L3 MAN2B2 MAP2K1 MAPK10 MAPK8IP1 MARCHF10 MARK1 MAVS MBD2 MBNL1 MED1 MED18 MED19 MED22 MED8 MEGF9 MEIS1 MEX3A MEX3B MGAT3 MGAT4A MIA3 MIDN MIER3 MKX MLIP MLLT1 MON2 MORC3 MPRIP MRPS27 MSI2 MSL2 MTHFR MUC5B MXD3 MYBL1 MYLIP MYO10 MYO1D MYO1F MYZAP NAA25 NAGA NANOS1 NAP1L1 NAP1L5 NDFIP1 NDST1 NDST3 NEBL NFAM1 NFATC2 NFATC3 NFYB NGRN NHSL3 NIPAL4 NIPBL NLK NOL6 NOVA1 NPDC1 NPNT NR2C2 NR5A2 NRBF2 NRG1 NRIP2 NRIP3 NRK NSFL1C NSMCE4A NTF3 NTRK2 NUDT10 NUFIP2 NUP93 NXF1 NXPH1 OGG1 OPN1MW OPRM1 OR4N4 OSBPL3 OSBPL8 OSTM1 OXR1 PABPC1 PACSIN2 PADI1 PAIP1 PAIP2 PANK3 PAPOLA PAPPA PARP1 PAX5 PAXIP1 PCDH17 PCDHA1 PCDHA10 PCDHA11 PCDHA12 PCDHA13 PCDHA2 PCDHA3 PCDHA4 PCDHA5 PCDHA6 PCDHA7 PCDHA8 PCDHA9 PCDHAC1 PCDHAC2 PCDHGA1 PCDHGA10 PCDHGA11 PCDHGA12 PCDHGA2 PCDHGA3 PCDHGA4 PCDHGA5 PCDHGA6 PCDHGA7 PCDHGA8 PCDHGA9 PCDHGB1 PCDHGB2 PCDHGB3 PCDHGB4 PCDHGB6 PCDHGB7 PCDHGC3 PCDHGC4 PCDHGC5 PCMTD1 PDAP1 PDCD10 PDE4D PDE7B PDIK1L PDPK1 PDS5A PDXK PDZRN4 PEAR1 PGAP1 PGM2L1 PGPEP1 PHACTR4 PHTF2 PIEZO2 PIGA PIGQ PIK3R1 PITPNM2 PKDCC PLCL2 PLCXD3 PLEKHA2 PLEKHG4B PLEKHO2 PLXDC2 PLXNA1 PLXNC1 PML PNPO POGK POGZ POLR3E POLR3H POM121 PPM1M PPP1R11 PPP1R14C PPP1R16B PPP1R1B PPP2R2A PPP3R1 PRAME PRELID2 PRICKLE2 PRKCZ PRNP PRRT2 PSAP PSMB2 PTBP3 PTGER3 PTP4A2 PTPRJ QTMAN RAB10 RAB1A RAB3B RAB3GAP2 RALBP1 RALGAPA1 RALGPS1 RALGPS2 RANBP2 RARG RASA2 RASSF5 RASSF7 RASSF8 RBCK1 RBM14 RBM15B RBM24 RBM48 RCN3 REC8 RECK REV3L RFWD3 RFX3 RFX7 RGS6 RHOD RIC3 RIMS3 RIMS4 RNF222 RNF24 RNF4 RNF44 RNPS1 RPL27A RPL28 RPP14 RRAS2 RREB1 RRP15 RRP7A RSBN1L RUNDC3B RUNX2 RWDD3 RXRA RYBP S100A7A SAMD14 SAMD5 SBK1 SCD5 SCN2B SDC2 SDC4 SDK1 SEC14L5 SEC62 SEMA3A SEMA6D SEPSECS SEPTIN9 SERPINB13 SERPINF2 SESN3 SGTB SH3PXD2A SH3PXD2B SHANK2 SHISA7 SIRAL1 SKP1 SLAIN2 SLC16A2 SLC16A6 SLC1A7 SLC25A37 SLC40A1 SLC45A4 SLC4A4 SLC5A3 SLC6A1 SLC6A15 SLC6A17 SLC6A9 SLC7A1 SLITRK5 SMARCA5 SMG5 SMUG1 SNAP29 SNCB SNX12 SNX4 SOCS3 SORCS1 SOX10 SOX11 SOX12 SPATA4 SPPL3 SPTBN2 SRRD SRRM1 SRRM4 SRSF7 SSTR3 STARD4 STMN1 STOX2 STYX SUN2 SUOX SUSD5 SUV39H1 SV2C SYAP1 SYNCRIP SYNGR3 SYT10 TAB3 TANC2 TAOK1 TAPT1 TBC1D22B TCEAL6 TCF12 TCF7L2 TEAD1 TEX19 TEX261 TFG THAP6 THBS1 TLE3 TMCC1 TMED1 TMEM109 TMEM120B TMEM129 TMEM132B TMEM164 TMEM183A TMEM201 TMEM215 TMEM72 TMEM86A TMEM95 TMSB15B TNFRSF21 TNRC6A TNRC6B TNRC6C TOX TP53BP2 TP63 TPPP TRABD2B TRAF4 TRAF7 TRAPPC3 TRERF1 TRIM14 TRIM67 TRMT61A TRPC3 TRPS1 TSC22D3 TSN TSPAN18 TSPAN9 TTC28 TTC39C TTC9 TTYH2 TUBA1A TVP23C TXLNA UBAP1 UBE2J1 UBE2QL1 UBFD1 UBIAD1 UBL4A UBN2 UBQLN2 UGGT1 UNC5B UPP1 URI1 USP38 USP49 USP6NL VAPB VASH1 VEZF1 VGLL4 VPS53 VWA1 WAC WDR31 WDR33 WDR47 WDR90 WIPF2 WNK3 WNT16 WNT9B WSB2 WSCD1 YPEL2 YWHAG ZBTB20 ZCCHC3 ZDHHC18 ZDHHC24 ZFAND5 ZFHX3 ZFP36L2 ZFPM2 ZFR2 ZFYVE16 ZMIZ1 ZMYM2 ZNF318 ZNF385A ZNF423 ZNF490 ZNF526 ZNF587 ZNF605 ZNF629 ZNF652 ZNF70 ZNF701 ZNF704 ZNF708 ZNHIT1 ZSCAN30 ZSCAN5A
Column: 13195_2023_1366_MOESM2_ESM.xlsx-M3-Unnamed_4
Caption: hub miRNAs identified in the M1, M2, and M3 modules were listed in the **Supplementary Additional file**  Additional file 2

Genes (22): AKAP19 CBX4 CHD7 CKAP4 COX15 GRM7 IGSF3 NRN1 NRXN3 PAK3 PCDH8 PIEZO2 RAB3B SEPHS1 SKP1 SMARCC1 TMEM67 TOMM40 TSPYL4 USP13 ZDHHC23 ZNF704
Column: 13195_2023_Article_1366.nxml--miR-129-5p
Caption: and 73 target genes as significantly associated with expression levels of corresponding miRNAs for miR-1**2**  Results of differential expression analysis of AD-associated target genes of five AD-associated hub miRNAs between NCI and AD. Here we showed only significantly differentially expressed target genes in ADTarget genesDYNC1LI2MLIPBRWD1NRIP2ZFR2ZNF652EML6LPAR1KIF1CRAB3BPTP4A2NAP1L5AKAP5NXPH1PLXNC1PCDHGC5NDFIP1ATP9BC11orf87CAMK4COPS7APGAP1PPP1R14CLRFN2STMN1

Genes (12): BCKDK CFAP263 GOLGA8B LGMN LIMD2 LRRC73 MID1IP1 NRN1 RHNO1 SAMD4A TBC1D24 TRAPPC6A
Column: 13195_2023_Article_1366.nxml--miR-221

Genes (30): BRWD1 BTF3L4 C17orf58 CHD7 CHP1 DAP3 FBXL2 FOXJ1 GRHL1 GULP1 KIF1C LRRC8B MBTPS2 MFN1 MTF2 NRIP3 PCDH8 RHEB RUFY2 SEPTIN8 SLC20A1 SLC38A2 SLC4A1AP SLC6A9 SLFN5 STAT4 TATDN3 TCERG1 TNS3 ZNF652
Column: 13195_2023_Article_1366.nxml--Unnamed_6

Genes (25): AKAP5 ATP9B BRWD1 C11orf87 CAMK4 COPS7A DYNC1LI2 EML6 KIF1C LPAR1 LRFN2 MLIP NAP1L5 NDFIP1 NRIP2 NXPH1 PCDHGC5 PGAP1 PLXNC1 PPP1R14C PTP4A2 RAB3B STMN1 ZFR2 ZNF652
Column: 13195_2023_Article_1366.nxml--Unnamed_8

Paper: PMC10775662 (part 2 of 2)
